Paper: PMC8895595
Gene lists read by software from the paper's tables and supplementary files (Rummagene). Names were converted to human gene symbols, whatever the organism studied; row order is not kept.

Column: 40478_2022_1333_MOESM3_ESM.xlsx-Exome_summary-Gene_refGene; 40478_2022_1333_MOESM3_ESM.xlsx-HRNR-Gene_refGene
Caption: revised long-read sequencing to detect repeat expansion expressing polyserine is necessary. Although we found LRRK2:NM_198578:exon**3**  Additional file 3: Whole exome sequencing data
Genes (2364): PROSER1, MYH15, OR4N4, GPRIN2, STXBP5, SPECC1L, DPP3, VPS8, CFHR4, CDH17, GDAP1, RSRC2, SLCO4C1, SPC25, SORBS1, TMEM54, POM121C, KCNG2, TBC1D4, ROCK1, BTNL2, CUL7, E4F1, GATB, GALNTL5, HGSNAT, OR2A7, DSPP, EEF2K, ZC3H11D, MYOZ3, P3H3, STEAP1B, DOCK10, USP20, USP34, PPP1R12C, CUL9, MCEE, KRTAP5-7, ZNF141, NRIP2, TPSD1, SEC22B, ITPKB, SMIM24, ACACA, MAMDC4, ZNF182, GAD2, RFPL2, SPICE1, XPC, TEKT4, ADARB2, CROCC, ATF7IP2, NOL10, PRB1, PLIN4, EIF2AK3, PHLDA1, TMEM191B, NATD1, CCDC178, ARHGEF6, SYNGR1, TSGA10IP, RABL3, APOL4, MICALL2, UCKL1, WDR41, OR2T5, GRB7, NPR3, ATM, POM121, PTPRH, OR4X1, CSTF3, ACTR3C, ITGB6, ODF2L, F13A1, CCN2, IFITM1, HLA-DQB1, SLC7A13, TDRD3, EFEMP2, SARM1, RASGRP3, TBC1D17, CD96, MUC12, GCNT2, NSUN6, S100P, CHAF1A, CHTF18, ATCAY, MEFV, TSPOAP1, AK9, KRAS, MYO7A, RBMX, AP3B1, NFX1, RAET1L, HKDC1, SPON1, SVIL, PRG4, KCP, SEMA3B, CHRNA3, TPSAB1, GLTPD2, CAMKK2, HTT, DHX40, FAM174B, SKA3, COG4, STAB2, IGFN1, DCST1, TOP2A, ANAPC1, BOD1L1, SMG8, CLDN16, NRK, PRIM2, MRPL15, MED14, TRAPPC12, CASP9, PSMD5, CNTNAP4, ZFHX2, KRTAP24-1, HSPG2, OR6C76, RASEF, CASC3, KCTD1, PLCH2, VPS13C, VTA1, MED16, TGM4, DNAH11, OR1S1, ALMS1, PIK3R6, VCP, CLCA2, TSSC4, UBTFL1, PKDCC, CDC5L, PRR21, CNPPD1, IPO9, PALB2, HOMER3, RHPN1, SLC18A3, UST, FXN, RBM39, ARHGEF12, FKBP9, ATXN2L, LAMA3, CSF1, DRC2, PAXBP1, PRKRIP1, OR1I1, MAPK8IP2, VSIG10L, THRB, GOLGA8K, TRIM37, PTPRS, ADGRE1, FADS6, CDH9, EOMES, N4BP3, ZNF324, ADAMTS20, CCNQ, WWP1, IRF2BPL, CRTAM, ZNF320, NPRL3, FKRP, GPR26, LAMA4, CHPF2, ANKS6, YTHDF3, TTC13, TSPYL1, SKIC2, SLC5A12, GLRA2, EFCAB9, SOX7, PRRT2, PDPR, OR3A3, ACADSB, GCN1, CD22, GNLY, CCDC74B, RILP, SGK2, ITGB8, LAMB1, GPAA1, ARFGAP2, SLC25A38, PKN3, ZMIZ2, NES, ABHD17A, PSMA1, C1QTNF9, ATP10A, MANBA, GEN1, OR5P2, USP36, TREH, ZG16, ROBO3, CELSR1, MEP1B, SIN3B, SOX6, LRCH4, PRKCH, ZNF490, PADI6, PABPC1, CATSPERT, OR2T34, KRTAP2-1, DLK1, DVL1, ZBED11, WDR43, HAUS3, SIPA1L1, TTC39C, COL12A1, AKNAD1, MDFIC, UBC, PRDM16, AHDC1, TRPM1, OR6C4, USP17L15, CPXM1, SLC44A1, PROZ, PRR5L, AR, UBQLN4, AXDND1, ZNF676, AFG2B, BICC1, DIDO1, MSR1, ZNF17, TPPP, ATF3, SRPX, ATG3, KRTAP10-10, AGAP6, MPDZ, TPRX1, KCNK16, RPL3L, SPRR2E, GOLGA6L2, HADHB, COL8A1, INHA, ALDH3B2, WNT10A, NADK, EME1, CFAP43, FARP1, GEMIN2, ADCY7, SMG6, GRIP2, HPS3, IRF5, SLC37A4, PSG1, IL20RA, AURKC, SRC, FANCD2, TLN2, CNTNAP3, HOXA10, ADH1B, OR2T35, PUS7, MUC1, MUC22, ERICH3, CPAMD8, ITGAD, XKR5, TTN, KPNA1, KIF20B, VSIG10, ARHGAP28, CGA, TIE1, HDLBP, TRNP1, SGIP1, DMBT1, RRH, RIMKLB, AGPS, PEX16, OR2D2, ZFHX3, IMPG1, KIR3DL1, NRAP, ZNF680, PARD3, MFN1, NAT10, SETBP1, IRAG1, CEP128, TTC12, CBS, VNN2, UMODL1, NCMAP, GYPB, SACK1H, MAML3, KRT18, TRMT61A, SNCAIP, ABCC2, GXYLT1, MCM7, FLRT2, OR2T12, PDLIM5, DIAPH3, ZNF662, MROH5, EPS15, ACOT2, BDNF, AKR7A2, FBXL18, OTOR, TRAPPC8, CABLES2, HEATR1, NR1D2, PCDHGB3, COX7A1, OR5B12, XIRP2, SYDE2, ACIN1, RNASEH2C, OR52N4, PGPEP1L, PRP4K, NIN, GOLGA6L6, MYO10, FLT1, VSTM2A, SLC5A3, LYPLAL1, CGB7, HLA-A, BARX1, RASSF6, BMP3, TAF3, MYBBP1A, EMILIN1, PCSK6, NTSR1, ABCA12, PTPA, DHDH, PRB3, PKNOX2, MAP1B, IQGAP2, THEM5, FBXO2, ADAM29, UBXN7, RAD54L, SPATA31A6, PEX6, SRRD, RALY, OR4C3, SLC6A3, KCTD17, NOTCH4, NUDT12, CEP295NL, C18orf54, ASCC3, EGF, WSCD1, TDRP, DSG3, LRRC49, STAR, MADD, NOL6, TXLNB, RHBDD3, NKRF, MYOM3, SH3BGR, CCSER2, ZNF772, UBXN11, EPYC, IL3RA, BAHCC1, TAF1C, OR1B1, KLF13, NR1H2, DOT1L, SIMC1, ELK4, ZNF350, KIAA0040, TMEM63C, CNN2, HEY1, DGKB, CTU2, USF3, TRMT9B, MYH11, WASHC1, KRABD3, ATAD2B, DNMT1, OR2A14, MAB21L4, TNRC18, LAMA5, SMPD1, CYP2C8, MTCH1, PLCL2, C12orf56, AHNAK, BNIPL, CHID1, SLC26A3, LRP4, RDX, TMIE, KRTAP4-9, PGF, MAP3K1, PTPRK, RAI2, NMUR2, NAV3, SCN4A, ZKSCAN3, HNRNPDL, SH3PXD2A, OR14A16, SAAL1, ICA1L, VEGFD, MINAR1, MIB2, CEMIP2, FBXL20, ZNF814, RNF145, DPH6, WIPI2, EXD1, CLIP4, POLR3K, AADAT, CABIN1, SALL4, LIN54, CNOT6L, GAA, SSC5D, NDRG2, THAP4, SVEP1, MAN2C1, HCAR3, USP8, PLAAT3, CCNT1, EML4, DOCK3, SPTLC3, ZMAT1, OR51A4, TAF5, LRRC37A2, ATP8B1, NVL, RECQL4, ADCK1, ZNF469, UBAP2, SFRP1, MTCH2, RNGTT, ASTN2, OR10G9, MIA3, FREM2, FAM161B, TLR5, SIGLEC12, DYNC1LI1, IGSF5, GRIFIN, GRHPR, YTHDC1, CKAP2, ERICH6, KIZ, DRD1, ERVFRD-1, ANKMY1, CLEC2A, KDM2B, COL18A1, A2M, INF2, SLC22A5, NFKBIZ, SEC31A, MRPL18, AP1B1, APOA2, RICTOR, NPC1L1, PGLYRP3, ERVV-2, HHAT, SLC9C1, TSPAN10, TTLL11, COL11A1, SCG3, HIVEP1, TM4SF5, RMDN2, FCRL2, KRT1, FBN1, ST18, ROR1, PRKAG3, OTUD7A, DYNC1LI2, TBC1D2B, CNDP1, SELENOO, PDE8B, NFE2L3, COL5A3, PIGN, CCNB3, SYNE2, FAM216B, SNX19, ZNF891, SLC67A1, CTSE, NLRC4, SDHAF1, FOXM1, PAN2, FAP, MRPL13, DRICH1, NR1H4, MUC2, TUBGCP6, RND3, GON4L, RBM26, ZBTB11, PROM2, ZNF274, TBP, MYO3A, ZNF626, ASPM, COL26A1, CDS1, F2R, ADAMTS8, GRIA3, JRK, SPATA31E1, DIXDC1, LARP4, THYN1, FOXI3, MGAM2, NPC1, COL3A1, SYNDIG1, ATG16L2, CXCL16, ZNF81, SEL1L2, P3H2, THSD4, PCDHA11, ZNG1A, PPM1B, SEC14L3, CPZ, NOX4, ADAP1, MED13L, CACHD1, GGCX, ADAMTS19, ITSN2, SPATA46, MORC1, CRACD, NEK8, ZNF408, KRTAP10-4, ARHGEF38, ANKRD63, CHGB, FAM47B, KIF15, RECQL5, DNAH7, PTEN, EP400, TF, ERI1, COL4A3, SUMF2, NAP1L1, LRTM3, SLC25A47, CXCL10, RPL38, FNDC1, ITIH5, LENG9, GBP7, TNS2, CUZD1, ZNF2, ORAI1, TBCK, KRTAP9-8, INO80E, DIO2, LFNG, HSF5, PGGHG, TRPM3, HECW1, CDC27, PIGP, NTN3, PCGF6, TET2, PCDH15, C6orf52, TRMT5, HLA-DQA1, LIFR, AEBP1, CCDC160, MKNK2, KIF26B, HROB, GRAMD1C, TSC22D2, PARP3, MCC, ADH6, ZBTB5, CDC42BPA, ZNF646, OR51T1, ZNF787, DCP2, BRD3, CHMP6, KRTAP9-1, ACR, SMARCA5, TP53TG5, SLC19A3, KRTAP4-8, TULP4, FBRSL1, OVGP1, CYP21A2, OR4C13, MEI1, BAIAP3, RTKN2, PKD1L2, FUT8, FRG1, CRB2, TRIM5, HTRA1, USP25, IGSF3, PRDM15, EVC2, BEGAIN, METTL22, AXL, FOXF2, PDCD1LG2, PHLDB2, SLC46A1, INTS2, MARK4, NBPF3, GLIS1, DENND4B, TNFAIP6, ABCA2, LIMD1, TMEM52B, ANKRD36C, MOCS1, CD24, JAK3, TECTB, PTPN13, ANLN, GREB1L, ZNF480, SRD5A2, PROP1, FAN1, DCAKD, MYL6B, DPYD, CLUH, RAPGEF1, C3orf52, TMEM129, HNF4G, VPS11, NTMT2, OR2F2, GTF3C1, SYNM, C20orf173, DGKK, IFNG, VPS41, SYNE3, NCOR1, METTL23, STK24, KRT10, NDUFAF6, DUSP21, KIF21B, TTC38, RANBP9, FBL, WNT6, RBPMS, SLC16A3, ATXN1, ERG, TMEM63B, ALG13, FLG, GRIN2C, PMS2, FDFT1, SLC22A1, MUC13, CLCN6, CUBN, CPNE5, AOAH, DMXL2, TRIL, SULT6B1, ADAMTS3, TUBD1, GFM2, CHD4, CAMTA2, TMTC3, POTEJ, DNAJC28, ZNF407, SLC12A8, NCF1, MAML1, CD27, SPATA31F1, TPSB2, RMP64, EIF2D, EEF1AKMT2, EVI5L, PLEKHA2, MST1, NSD3, TGIF1, CTSC, ACSM2B, HNRNPUL1, CTSA, PDZRN4, DDX60, AIP, NBPF15, PPP4R3A, GSAP, C1orf116, FHAD1, MYH7B, ATG2A, MIA2, GRM6, TAF2, CPE, NEFL, CGNL1, TTPA, KIF7, PCDH20, KRT40, MUC6, BIRC6, NPIPB15, ITGAM, SLC1A7, TMEM174, LEMD2, ABCB10, KRT86, COL6A5, FBXL6, CHI3L2, ANOS1, TCAF2, CWC22, PTGES3, PRICKLE4, JMJD4, CD200R1L, COL17A1, PCDHB10, AFF3, SNX7, HOXD9, MTF2, MSTO1, MUC20, MOCOS, SAA1, RUNX1, LRRC17, HS6ST1, UCP3, SON, NTNG2, MSH3, GPHB5, DNAH14, ZNF778, POTEC, CAGE1, KIF14, GDF1, ACAN, HLA-C, SPTA1, IGDCC4, ALG1L2, PDGFC, SYNC, TBXAS1, ABCA13, GDPGP1, RRBP1, ARRDC4, LDLR, EPAS1, PELI3, SERINC2, TAS2R14, PCNX2, PCM1, ACAP3, NCAM1, DPF3, TCP11, SNTB1, EIF5AL1, PRAMEF1, NME4, RHOD, MYT1L, AP5Z1, LCMT2, ARHGEF17, SLC5A11, MAFA, CES1, FGFRL1, PLCD3, SYTL2, CERKL, CHI3L1, PKHD1L1, RFX5, ZNG1E, PSG7, NAT1, AKAP17A, POTEM, CABLES1, BRSK2, CFAP57, DDX18, NECAB3, FOXN1, GSE1, KMT2B, CISD2, OR51I2, ANKRD17, ZFPM2, GPS1, BBOX1, ABCG1, LMTK3, DOLK, PRB2, RAI1, CCDC66, SLC44A3, BAIAP2L2, CEP126, MED15, SCN9A, C19orf47, NMD3, BPIFC, PDE6B, DCAF7, VMO1, BDH2, ANKRD31, HS3ST4, PIEZO1, PCMTD1, AGRN, WWC2, SCAP, FHL3, ASXL1, FAM120C, OR5D18, SP8, ITIH2, CSF3R, ATP2B3, TEKT5, ARF3, ITPR2, TNNI3, PLEKHO2, ELF2, STXBP2, TNS3, GPSM2, POU5F1B, TECTA, TMEM216, EHBP1L1, CDH20, MTMR10, SPATA16, COL4A6, MUC4, RBMXL3, SLCO2B1, NPEPPS, HELQ, DZIP3, SRRT, AP1G1, IL26, TRPM7, FSIP2, ALLC, PIKFYVE, OR11H2, CEACAM20, UBE2R2, PRKCG, MAP3K5, SUSD2, DENND1B, FAAP20, GAS6, ATP7A, LIN37, OSBP2, SCN1A, NRDC, APP, TXNRD3, NPIPB6, INTS7, ADAM32, C18orf63, RAF1, RABGEF1, PRAMEF11, UQCRC1, RIN3, GLP1R, PSMB8, ANXA5, CCN4, NUTM2A, TIGD6, TRAK1, FOLR3, ORM1, RPL36AL, CHP2, FN3K, PKHD1, COBL, MUC5AC, WDR7, UROC1, DPYSL4, DPP4, ENPP7, CFAP74, FAT3, EI24, ABHD16A, ASMTL, TMBIM1, HSPBP1, LRRC8E, DKK3, EFHC1, TMPO, PRR22, OR4M2, RALYL, TMEM225, AICDA, ULK1, MPP4, MUC16, CARD10, TOR2A, DCC, ATP8A2, SOWAHC, IFI44, TCEAL6, DDHD1, OPLAH, CDCP2, KIR2DL4, APOL2, RNF19B, GLI2, MRC2, CHRD, WDFY4, FCGBP, FSTL4, LGR4, BEST1, SLFN12L, SYN2, SEMA4G, COPB1, CFTR, PTGES3L, PHLDB3, OR5W2, DYNC2I2, POP1, APIP, KRTAP10-1, ANKS1A, ZNF337, HFM1, ARHGAP31, KIAA0408, B4GALNT3, FN1, FAM228B, TMEM37, CHL1, BCAS3, GZMM, KIAA0586, AIFM3, CEP290, KDM4B, GPX1, TRPV4, LYSMD1, MAP1S, HLA-DRB5, TFB2M, GALC, FLNC, TRIM36, NEFH, ABCD3, GGH, CDT1, RAB6A, LONRF3, RBM19, GBF1, OR5K4, OR2A2, GBA1, PLCXD1, RELL1, SPP2, MTNAP1, PABPC3, PPFIA4, NBPF8, NBPF10, RAD51B, PLAAT4, NCR2, ILK, NLRP9, PPFIBP1, AQR, MLPH, GDPD5, CYP1B1, CAD, CLPS, ATOSA, P3H1, LGSN, CUX2, FSCN2, SLC29A2, FAM24A, SMAD5, MAP2K3, NACAD, STK31, POU3F4, HSPA12A, KRTAP3-2, BTBD8, NCF4, OR7C2, KMT2D, ESRRA, HERC5, ZNF326, CNKSR1, KASH5, KALRN, MST1R, TEX47, FN3KRP, NUP160, CDC42EP1, NBPF11, ESCO1, ZNF554, IQSEC1, TRIM64C, PRAM1, MUC3A, ZNF208, SETD4, RBIS, GNB2, SRRM3, VSIG1, CD226, MAGEE1, FOXC1, KRT25, SMC1B, APOBEC2, ING5, THSD1, SLC46A3, PPIP5K2, SPATC1L, ADCY9, ADCK5, PLEKHO1, AAR2, VCX2, LIPK, ARID5B, ZNF623, FARSA, ZNF595, NUP153, METTL8, TMEM171, SLC30A5, NUCB2, HAUS6, KATNAL1, IDI1, DIMT1, EIF2B5, PPP1R3G, NUTM2F, MTG1, HERC2, PRAMEF4, NUP155, KCNC3, CPQ, EPHB2, AHRR, PELP1, CAMK2D, KRT14, ADAMTS10, SLC5A9, HUWE1, HYKK, WDR87, ICAM5, ASPNAT, GAS2L1, SORBS2, MSN, CTNND1, PCDHGA7, GABRA4, GARIN3, SOX8, PFKP, NWD1, BACE1, ZNF616, MAST4, RIOX1, CALCRL, FRMD3, TELO2, CFAP251, NXPE2, C20orf96, ZSWIM6, NOMO1, PIEZO2, BCORL1, GAPVD1, MAGEF1, KLHL18, ADAM18, HNRNPCL1, MAP3K4, MCF2L, RBM23, CHD3, EYS, LGALS16, RUSC2, EFNB2, SLC38A4, MESP2, XRN2, GUCY2C, BAG4, WDSUB1, SLCO1B1, LRP1, POLR2A, TCF7L1, INPP5E, INO80D, KRTAP5-8, XAGE3, CSDE1, ANAPC7, OR8H3, CNDP2, FAM153A, LGMN, LSG1, NBEAL1, PPP2R1B, IL18BP, PDE4DIP, ELL2, GPC2, ADAMTS17, KATNIP, FEM1B, PEX1, PNPLA7, TMEM164, LDHB, FNBP1, ZNF518A, MSH2, MMP28, ZNF705G, CYP4B1, AK5, IKBKE, NR1I2, ITGAV, SPRN, AGBL3, ALOX5AP, ARMH4, PCK2, ADGRV1, EPO, TENT2, DNAH17, NOL4, TMEM128, POLR1E, SPATA32, KCTD20, EXOC3L1, RELN, CELA3B, MYH3, SCAMP1, CPEB3, UBE2O, DNAH9, KAT2A, MAP3K14, WDR72, MUC19, ARHGAP9, DOCK8, MYLK, ART5, SCN10A, OR52A1, OR4C45, STK33, KANSL1, PRDM2, MAP4K2, MOCS2, COP1, TMEM200C, MPND, ARMC9, WDR25, NUCLEOLIN, TCF4, ZFC3H1, DNAH1, COL25A1, SRSF8, NUTM2B, EPB41L4A, CAPN3, DBN1, LRCH1, MRPS12, PRMT3, AFAP1L2, HIP1R, CNTNAP3B, FERD3L, PRDM5, ALDH3B1, MBLAC2, NRP1, KRTAP10-6, GPR158, DNAI3, ATP4B, COPZ2, SFMBT2, KIF19, ZCCHC3, EIF4G2, TAS2R19, CELSR2, AKAP9, LRBA, AGFG1, PPIAL4G, BTBD2, SEC63, DOK7, IQCH, KLRC3, AKAP8L, XIRP1, NID2, CHST6, CRYBG2, DRD4, PRR32, FOXD2, GPC3, DRC1, UNC93B1, CFAP97, METRN, TFR2, TMC6, PITX2, NR2E3, ZNF813, RNF212, NUDT15, IFNA10, AUTS2, ATG2B, EHMT1, CPEB1, RYR3, CIMIP2A, SPTBN4, ATXN3, RAPGEF5, ARMCX4, DDX54, CAMSAP1, FAM227B, GOLGA6L4, CSF2RB, PPP5C, TEX11, ACADVL, REXO1, NFATC1, GLUD2, WHRN, CD163L1, PRSS1, GOLGA6C, IRS1, KCNMB3, SLC15A5, LTBP1, VPS53, PRSS3, SLC15A2, DNHD1, DEFB132, CCDC33, KANK1, PKD1, RAB6C, HAVCR1, RHBG, CCDC74A, TCERG1L, ZNF45, ORC1, OR8H2, POLI, ZNF23, LTBP4, PRKDC, SLC16A6, ZIC5, CELF2, SCARF2, COL20A1, MPRIP, AKAP13, CYBB, ADGRG6, CD207, GOLGA8M, MPP2, ZDBF2, KARS1, DEFB131A, CR1, OR5H6, PWWP2A, PER2, EOLA1, ANKRD30A, ZNF417, POLR2E, HIPK3, TPP1, PRC1, SYTL3, TTC22, MS4A14, WWC3, DOCK5, RP1L1, HDHD5, BNIP3, SACK1C, WBP11, CAP1, AKAP5, ZAN, MICAL2, SRSF7, USP17L2, KIAA1328, RGMA, PIGK, HCLS1, ITIH6, ERFE, RFPL4AL1, CNTLN, AGAP1, DNAH12, RAB3GAP2, POMGNT1, ATG9B, NUDT11, KIRREL2, ZNF707, KDM3A, PKN1, GSN, MMP19, KRTAP2-2, PHF2, HJURP, FBXL12, KRTAP4-6, USP2, MEX3C, MBD4, ING1, IBTK, LNPEP, CDKN2AIP, DHRSX, KRT2, NKX1-2, NDUFS5, TMEM80, HOXC11, ZBTB7B, TGM6, GPR137C, CA5B, FLYWCH2, MYO16, TIGD4, MYO1C, KAT7, GRAMD4, KTN1, OLFML2B, ZNF852, TRIOBP, DPY19L3, DNPEP, GYPE, ZNF681, REC8, LRRC32, IRAK1BP1, NSUN7, ITGAL, LRRC7, IGF2R, ZSCAN26, GARIN5B, CCDC81, RP9, FMN1, MTR, MARK3, PNMT, NDUFA10, NADSYN1, KCNK6, DNAH2, ESRRB, C14orf180, AQP7, ZBTB14, UNC13C, CACNA1E, C15orf40, POC1B, NBPF9, OBSL1, PCDHGB4, SASH1, SP100, EHD1, CEP350, TBC1D16, DLGAP3, DICER1, ZNF106, SEC24D, DCDC1, GNAQ, FRMPD2, AMBRA1, SEC14L1, MAGEC1, TATDN3, EIF4G1, SLC13A2, ZFYVE16, SLC39A14, BRD8, TTLL10, SLC12A1, BCLAF1, LNPK, MUCL3, SH2D2A, ACSM6, CCDC25, SPATA3, ILKAP, LDHC, TMEM231, CRLF2, FOCAD, ORC4, ADAM8, FSTL5, MACC1, IL37, SYNE1, PDE1C, PITPNA, ERP27, GLDC, NCAN, CCDC136, NEK3, C6orf132, KLK4, DTL, LRRIQ1, VCX3B, PPM1E, LARS1, RGPD4, LMX1A, PRODH, HSH2D, TSC22D1, POTEF, FRAS1, PKP4, RFPL4A, OR2C1, IGF2BP3, SACM1L, TRPC4, ARHGDIB, FAM135B, RPS4X, ZNRF3, ITGB7, KDM6B, RIT2, SIRPB1, FBN3, GNPDA2, COL13A1, BAIAP2L1, ITGB2, MAGI1, CELA1, FRY, ZNF714, GSX2, SACK1G, POU4F2, RHPN2, PUM3, RPGR, MYO15B, USP50, HDGFL2, KRTAP4-5, MAP4K3, PRKAR1A, UQCC6, ARHGEF37, ICE1, FAM186A, TASP1, BRAT1, CYP2A7, ADGRG4, MICU3, ASPHD1, CPEB2, KMT5B, ALKBH3, ZBBX, CHRNA10, SAFB, CTC1, TFRC, MRPS17, PTPRZ1, UBXN8, CLPTM1L, CNTN6, PCDHGA8, CASP12, B3GNT6, ATP8B4, TRPA1, TAS2R30, C6, NBPF1, GPATCH4, MBD3L5, NTRK3, DGKI, RADIL, MBOAT7, ELAC2, ITGA3, IL16, STIL, ZNF598, ZXDB, TBX19, GLIPR1L2, CREB3L1, CNGB3, GLYR1, RSF1, BRD9, LRRK2, URI1, ASPH, NBPF12, C2orf72, ANGPTL5, TAF4, HSPA1B, COL11A2, LURAP1L, INPP5D, PROSER3, PRAG1, HEMK2, ADCY10, UTP20, MEAK7, GC, CFAP221, TGS1, TCF15, CLASRP, PAX5, IQCF1, BAHD1, IFNL4, ERAP2, SHANK3, TM7SF3, ZNF219, KRTAP5-5, C5orf34, ARHGAP23, ATP8A1, FBLN1, TRPV3, FAT2, SLFN13, FREM3, ZNF304, PGBD5, TRIM71, CHST15, AAK1, TNFSF8, RSPH6A, PCSK7, GPSM1, ZFYVE26, CECR2, SHCBP1L, SPTBN5, CRELD1, ADGRE3, SLC28A1, UACA, ALPK2, CYP2D6, FITM2, CMIP, SLC35G5, PLBD1, SCARB1, APBA3, TNNT1, MSH6, ZNF516, TXNDC5, FOS, HTR3E, CHAT, PRB4, PLXND1, OR5F1, OR2C3, VWA8, ZFYVE19, ARAP2, TNPO2, HSPH1, SERPINA10, FAT4, SLC2A13, BPNT2, PALD1, EML6, ZNF804A, S1PR4, RIOX2, ZNF718, APOB, TUBA3E, SHANK1, FOXQ1, NPIPB5, HLA-DRB1, MEGF11, PPEF2, EPB41L2, DMKN, CDRT15, SLC35B1, TSBP1, S100A5, PDZRN3, TJP1, B3GNT4, ZDHHC17, ATP1A4, SLC25A5, MB, PPP1R12B, CFAP90, HNRNPCL2, ENTPD6, NIBAN2, STAB1, DECR2, HLA-DQA2, RFX7, PRRC2A, CCDC34, SERPINB3, PRSS55, NAALADL2, ALPP, NUDT18, ZBTB1, DOK3, GLB1L3, LTB4R2, FMNL2, FMO1, POLDIP2, SLC6A6, MTO1, STAG3, PNRC1, ACLY, TRIM42, FMNL1, UMOD, ADAR, COL16A1, BBS2, TTLL5, ALG9, CLIC6, COG3, SLCO1C1, RPS6KA1, MYEF2, TFB1M, OR2T33, NCOR2, C17orf100, TBCC, CLTCL1, FUT4, ADGRG5, LRGUK, KRTAP7-1, PEA15, SLC23A1, SPATA31F3, TLR8, DDX11, PRSS57, KCNH1, ZNG1F, PARP4, KLHL28, MAGIX, MYCBP2, KIAA1614, ATP2C2, ZNF579, TENM4, GTPBP6, SLC25A6, KRT24, SIGLEC1, CDYL2, ATRNL1, MMS19, ENPP2, POLR1G, FAT1, ESRRG, PYGL, ZNF391, UNC119B, GOLIM4, NDUFAF4, ABCC9, PREPL, MROH6, NECTIN3, PRMT2IP, HRG, TMEM120A, HLA-B, TNXB, KCNN3, CELA2B, RBM3, TGFBR3, RSPH14, KIF17, EMG1, HRNR, PXMP4, GPRIN1, WNK1, FNIP1, SPAG17, CWC15, KIR3DL3, THAP2, NANOS1, LRIG2, GPR50, LETM1, ITGAE, KRTAP4-11, SLC38A10, LYAR, PPFIBP2, NOM1, AUP1, SLC25A52, RALGAPA1, TTI1, FGD3, FAM171B, RGPD2, ACSF3, CLCA4, VEGFC, CA11, CIZ1, ALOX12B, UPB1, SLC33A2, SLC26A2, PGR, RNF40, TEP1, RIMS2, PIK3C2G, CEBPZ, SLC41A3, KLRF1, ZNF283, RBM20, CEP41, KRTAP5-4, NLRP12, CCDC120, MAL2, ARHGEF33, AHNAK2, SFSWAP, KLHL29, TTLL3, PPP4R3B, ACP6, MAML2, ITGA5, HIVEP3, RTTN, NEB, DNER, PCDH12, DSC3, TMPRSS11B, HYDIN, KY, FBXW9, P2RX5, HOXA9, ZNF395, ARHGAP26, MAPK11, BCL2L15, NLRC3, PRAMEF2, CCNL1, DDX60L, SLC35G4, PNLIPRP2, SRA1, ANKMY2, FAM185A, SBK3, MGAM, ADGRL2, B4GALNT2, CYFIP2, EPCIP, CRAT, SLC7A7, CPS1, TVP23C, CFAP99, PHYHIP, HRC, FAM20C, PTPRD, ARHGAP1, RNF213, KMT2C, AOC1, ZBTB33, LTF, MROH8, COL7A1, LYRM4, OR2T4, CYBA, GRIA1, DCHS2, ATP10B, ACTR8, UHRF1, ELAPOR1, UNC93A, LSR, BLID, TRDN, TRIM51, SEC24A, CTSH, PRAF2, TENM3, RAPGEF3, LLGL2, TRIM31, USP6, SAMD13, GPCPD1, TSPAN4, SERPINB5, HSP90AB1, PSMD13, LRRC70, IFNL3, NINL, REV1, PSPH, DTX1, TOP2B, FAM167A, FAM90A1, ASPN, PIDD1, GSK3A, SLC15A3, KRT76, MAP4K5, AGR3, SLC38A3, LAD1, MED13, KRTAP10-7, TAS2R43, CCDC40, DNAI7, FRG2B, ALCAM, MRPS34, CYP4F8, DNM3, ELOB, CATIP, PDGFRA, TAF7L, SPPL2B, TAS2R31, DMD, TRARG1, CATSPERH, DHRS7, TAB3, SALL3, HMCN2, EFCAB13, MTREX, PEBP4, VAV2, PRAME, GPR179, RPL14, RBMXL1, DNMT3A, FAM91A1, GAL3ST2, ZNF860, JHY, SLC8A3, AKR7A3, LAP3, CLDN1, ZBP1, ANKRD26, SHOC1, SPATA1, TRIM50, PPP2R3B, CLEC18A, TMPRSS6, SCUBE2, ZSCAN20, TIPE3, CDCA8, AFP, SCGB1D4, ARF4, FOXB2, PCDHB9, NALF1, CCT7, SLC6A7, MOV10L1, FAM184B, C1orf174, APOBEC3H, PREX2, PCNX3, CCP110, FAM81B, PPP1R9B, OR5K3, GIGYF2, TAS2R46, LARP7, WWOX, FZD5, OPTN, TDRD9, CCSER1, ACTN2, TP53TG3D, CMKLR1, NOA1, TUBB8, CTSZ, KCNN2, GCC2, IFT80, HNF4A, ARHGEF10L, SPEG, IL17RC, ACAD11, RIBC2, KRTAP4-7, GRM1, ARSI, ITK, IGSF9, INSR, ADGRF5, LIPI, BTNL3, ZFPM1, HS1BP3, MMP12, ARK2N, ANKRD36, ANKRD30B, SLAIN1, DCP1A, HDAC5, RNPEPL1, CD177, TPM2, PEX5L, LPAR2, SNRPC, OGFOD1, CACNA1C, TRAK2, NSMCE2, LNX1, LIPJ, AVPR2, AKAP12, PDE11A, KRTAP5-1, SLC9B1, BANK1, FBXW7, COL15A1, PCLO, ARMH3, SLC6A5, EDNRB, METTL21C, SAMD11, ERCC6, OBSCN, SCRIB, TRAF3, SYMPK, ZNF541, NAMPT, TAL1, POLE, MUC5B, KIF4B, FCGR2C, CAPN8, C1QTNF8, SEC24B, SPATA31C2, CEP89, DENND1A, UNC13A, ASPDH, KRABD5, SPAG1, ANKLE2, ANKRD36B, AKR1C4, IL31, TEX13A, TTC31, ZNF607, ARHGAP35, QPRT, AGO2, EMC3, CREB3L2, RNF212B, RC3H1, ZNF217, TSPAN8, SEC23A, TNFSF11, CIAO2B, PRR36, RGS22, ATP6V1B2, RFPL3, CYP2F1, CNTNAP2, RAPGEF4, PSME2, DKC1, PLEKHA5, MROH2B, MNDA, ARMC5, IL32, ZNF254, GBA2
